Source: Rummagene, which extracts columns of genes from supplementary tables. Genes are given as human symbols even where the study used another organism, and not in the table's order.

Genes (13): ACAN ANKRD11 CDKN1C COL2A1 COL9A2 NF1 PIK3R1 PLAG1 PTPN11 SALL1 SCUBE3 SMAD4 TAOK1
Column: CEN-105-556-s001.docx-0-Region_Gene

Paper: PMC13629597
